Gene lists read by software from the paper's tables and supplementary files (Rummagene). Names were converted to human gene symbols, whatever the organism studied; row order is not kept.

Genes (30): LARP4 LIN28B HNRNPK KHSRP NOLC1 TIA1 ILF3 GRWD1 HNRNPC ZNF622 NIPBL TARDBP PTBP1 HNRNPU TRA2A SRSF1 HNRNPM ZC3H11A DROSHA U2AF2 RBM22 MTPAP UCHL5 MATR3 EXOSC5 AQR RBM15 SDAD1 HNRNPUL1 PCBP1
Column: NIHMS1629607-supplement-1629607_Table_S1.csv--protein_1; NIHMS1629607-supplement-1629607_Table_S1.csv--protein_2; NIHMS1629607-supplement-1629607_SuppDataS2.csv--RBP
Caption: revealing communities of proteins whose binding sites on XIST are networked together (Fig. 5, **Table S1**)  Table S1. Totals and summed mutual information (MI) of correlations linking pairwise combinations of XIST-binding protein eCLIP sites. P-values for both attributes were generated from 2000 randomizations (without replacement) of measured correlation locations along XIST (for nucleotides with sufficient read depth only). All measured correlations are included

Genes (14): ILF3 DROSHA HNRNPK HNRNPC RBM15 HNRNPM MATR3 TARDBP GRWD1 PCBP1 NIPBL PTBP1 TRA2A LARP4
Column: NIHMS1629607-supplement-1629607_Table_S2.csv--protein_1
Caption: occur significantly fewer times than expected based on the proximity of their binding sites (**Table S2**)  Table S2. Pairs of protein eCLIP sites significantly excluded (P-values > 0.95) from RNP-MaP data based on both total number of correlations and summed mutual information (MI) strength. Associated network communities, total numbers of each community pairing, and the percent of pairings that were significantly excluded are also listed

Genes (12): TRA2A NOLC1 ZC3H11A HNRNPM RBM15 SRSF1 PCBP1 TARDBP ZNF622 HNRNPK MTPAP UCHL5
Column: NIHMS1629607-supplement-1629607_Table_S2.csv--protein_2

Paper: PMC7956044
